Source: Rummagene, which extracts columns of genes from supplementary tables. Genes are given as human symbols even where the study used another organism, and not in the table's order.

Genes (5): CYP1A2 CYP2C9 CYP2C19 CYP2E1 CYP2D6
Column: pone.0202568.s002.docx-0-CYP_isoform; pone.0202568.s003.docx-0-CYP_isoform
Caption: **S2 Table**  Mass spectrometer conditions for analysis of the metabolites formed from CYP450-mediated probe metabolism.(DOCX)  Click here for additional data file

Paper: PMC6095594
